Paper: PMC9876676
Source: Rummagene, which extracts columns of genes from supplementary tables. Genes are given as human symbols even where the study used another organism, and not in the table's order.

Column: BMRI2023-3419401.nxml--Gene
Caption: for univariate Cox regression analysis, and 202 genes with prognostic values were obtained (Supplementary **Table 3**)  Cuproptosis-related prognostic genes obtained from Lasso and univariate Cox regression modelAKR1B10AMIGO2ARRB2DSG2ENPP2FGF2FIG4FRMD5GRAMD4ITGA3KIF18BKIF2CKLHL29KNL1MRPL3NUP37PBX3PI4KBPIP5K1CPROM2RAD51CSEMA4D
Genes (8): AKR1B10, AMIGO2, KIF18B, KLHL29, MRPL3, PI4KB, PIP5K1C, PROM2

Column: BMRI2023-3419401.nxml--Gene_symbol
Genes (22): AKR1B10, AMIGO2, ARRB2, DSG2, ENPP2, FGF2, FIG4, FRMD5, GRAMD4, ITGA3, KIF18B, KIF2C, KLHL29, KNL1, MRPL3, NUP37, PBX3, PI4KB, PIP5K1C, PROM2, RAD51C, SEMA4D
